Source: Rummagene, which extracts columns of genes from supplementary tables. Genes are given as human symbols even where the study used another organism, and not in the table's order.

Genes (776): A4GALT, AACS, AASDHPPT, ABI1, ABI3, ABLIM1, ABLIM2, ABTB3, ACAA1, ACAD11, ACP6, ACSBG2, ACTA2, ADAM15, ADAMTSL5, ADARB2, ADCY4, ADCYAP1R1, ADD2, ADGRB3, ADGRE5, ADGRF5, ADRB3, AFAP1L1, AGMO, AGTR2, AHCYL2, AHNAK, ALMS1, ALPL, ALX4, AMIGO1, AMIGO3, ANGPTL6, ANHX, ANKRD13C, ANKRD13D, ANKRD34A, ANKRD42, ANKRD44, ANKRD55, ANO3, ANXA10, AP3B2, APPL2, ARAP3, ARB2A, ARFGAP3, ARFGEF2, ARHGAP20, ARHGAP21, ARHGAP27, ARHGAP4, ARHGEF1, ARHGEF16, ARHGEF2, ARHGEF25, ARHGEF28, ARHGEF3, ARHGEF7, ARHGEF9, ARID1B, ARL4C, ARR3, ARRB1, ARRDC3, ARSG, ARSK, ARTN, ASPA, ATG16L2, ATL3, ATOX1, ATP2B3, ATXN7, AUH, AXIN2, B3GNT2, BAALC, BAG1, BAHD1, BARD1, BBS10, BCAT1, BCL2, BCL6B, BCL7B, BCOR, BDNF, BEAN1, BMP7, BNIP3, BPIFB4, BTBD9, BTG1, C1QL1, C1QTNF5, CACNG2, CACNG5, CADM3, CALD1, CAMK1D, CAMK2N1, CAPN2, CAPN6, CARD10, CARMIL3, CASZ1, CAVIN2, CBARP, CBLN1, CBX7, CCDC120, CCDC126, CCDC33, CCM2L, CCNQ, CD2AP, CD302, CDA, CDC42EP2, CDH13, CDHR4, CDK16, CDK2, CDKL2, CEBPA, CELF6, CELSR3, CEMIP, CEND1, CERK, CERS4, CFAP45, CFAP97, CFD, CGN, CGNL1, CHAC1, CHCHD6, CHRFAM7A, CHRNB2, CIMAP1B, CIPC, CLCN2, CLDN15, CLEC14A, CLIC4, CLTC, CMKLR1, CNDP2, CNIH3, CNKSR1, CNKSR3, CNOT12, CNPY1, CNTNAP2, CNTRL, COBLL1, COL3A1, COL4A3, COL4A4, COL4A6, COL7A1, CORO2A, CORO6, CPA2, CPNE2, CPNE4, CPNE6, CPNE8, CPNE9, CPS1, CPXM2, CRB1, CRB3, CREB3L1, CREG2, CRIP1, CRTC1, CSPG4, CTNNA1, CTSS, CX3CR1, DCLK3, DCN, DCTN1, DDHD1, DDIT4, DENND2A, DENND2B, DENND4B, DENND5A, DGAT2, DHRS12, DHX30, DHX33, DIPK1B, DIS3L, DISC1, DLG4, DLL4, DMBX1, DMD, DMRTA1, DMXL2, DNAAF1, DNAJC18, DNAJC6, DOCK11, DPEP1, DPYSL3, DPYSL5, DRC7, DRGX, DTNB, DUS3L, DUSP16, DYM, DYNC2I2, DYSF, EBF1, EDA2R, EFCAB12, EFHC2, EFR3A, EGLN2, EHD2, EHHADH, EMCN, ENDOV, ENO2, EPB41L4B, EPHA2, ERG, ERO1A, ERRFI1, ESR2, ESRRG, ETHE1, ETNPPL, EVI5L, EVL, EXOC6B, EZH1, FAAP100, FAM110A, FAM117B, FAM124A, FAM167B, FAM178B, FAM221B, FAM222A, FAM43A, FAM76B, FANCI, FBLN5, FBXO40, FDFT1, FERMT2, FGF14, FKBP1B, FN3KRP, FOXD3, FOXL2, FOXN1, FOXP3, FOXS1, FRMD5, G6PD, GABRA3, GADD45A, GASK1B, GDAP1, GDPGP1, GGA1, GGN, GHSR, GLI1, GLI2, GLRB, GMPS, GNG12, GNG4, GPAT2, GPLD1, GPR132, GPR22, GPR4, GRB10, GRB14, GRB7, GREB1, GRID2IP, GRIK3, GRIK5, GRINA, GRK1, GRK3, GRP, GRPEL2, GSG1L2, GUCY1A1, GUCY1B1, HADH, HBEGF, HEATR1, HEATR6, HELT, HEY1, HEY2, HGH1, HIC1, HID1, HMOX1, HOXB8, HPS1, HS1BP3, HSD11B1, HSPB6, HSPB8, ICA1, ICOSLG, ID4, IFRD1, IFT172, IGFBP4, IGSF21, IHH, IKBKB, IKZF3, IL18R1, IL2RB, IL31RA, INA, INAFM2, ING1, INKA1, INKA2, INPP4A, IQANK1, IRAK2, IRF7, IRF9, IRX6, ITGB4, ITIH5, ITPRIPL2, JAKMIP2, JAM2, KANK3, KCND3, KCNE3, KCNH4, KCNH6, KCNJ11, KCNK17, KCNN3, KDELR3, KDF1, KIAA0408, KIAA1755, KIF13B, KIF19, KIF1B, KIF2A, KIF5A, KIFC3, KLB, KLF2, KLF5, KLF6, KLHL14, KLHL23, KLHL26, KLHL36, KRAS, KSR1, L3MBTL2, LAMC2, LAMP3, LAYN, LBH, LCT, LDAF1, LDLRAD4, LEF1, LGI3, LGSN, LINGO1, LMTK1, LONRF3, LRATD1, LRFN3, LRP8, LRRC24, LRRC38, LRRC3C, LRRC55, LRRC75B, LSM11, LST1, LTBP2, LURAP1, LYN, LYPD6, LYSMD2, MAP10, MAP1S, MAP2, MAP2K2, MAP3K19, MAP3K20, MAP3K6, MAP6, MARK1, MBNL2, MCF2L2, MCTP2, MCUB, MECOM, METTL17, MGLL, MGRN1, MICAL1, MIGA1, MINAR1, MINDY2, MIPEP, MLLT1, MMP17, MMP19, MMP9, MORC1, MPP1, MST1, MTMR4, MTOR, MTURN, MVP, MXRA8, MYH10, MYO1C, MYO7A, MYRIP, MYT1, NAA25, NADK2, NAV1, NBL1, NCAPH2, NDRG2, NELL2, NETO2, NEURL3, NFIA, NFIX, NFKB2, NFKBIZ, NGFR, NHLH1, NHSL2, NKD1, NKX6-2, NLN, NOVA1, NOVA2, NPDC1, NPFFR2, NPY2R, NR2F2, NRG2, NRIP3, NSMF, NUDT19, NXPH4, ODAD3, OGDH, OGFRL1, OLFML2A, ORAI3, OSR2, OSTF1, P4HA2, PACS1, PAK6, PALB2, PALLD, PANX3, PAPPA2, PAPSS2, PARP3, PCSK6, PDE1A, PDE3A, PDE8B, PDGFB, PDLIM2, PDXK, PDZRN3, PEA15, PGLS, PGM5, PGR, PHF21A, PHYHIP, PID1, PIGC, PIGL, PIGV, PIK3C2B, PIK3R1, PIM3, PINK1, PITPNM2, PITPNM3, PIWIL2, PKP2, PLAC9, PLCG1, PLEKHG1, PLEKHG3, PLEKHH2, PLEKHH3, PLPPR3, PLSCR3, PLXNC1, PNCK, PNPLA2, POF1B, POGLUT3, POLR3A, PPEF2, PPFIA3, PPM1N, PPP1R13L, PPP1R15A, PPP1R16B, PPP1R1B, PPP1R3F, PPP2R3A, PPP2R5B, PPP3CA, PRADC1, PREX1, PRKAA1, PRKAG3, PRKCG, PRKD1, PROK2, PRSS23, PRSS8, PRXL2C, PSD, PSD2, PTEN, PTGER1, PTPN13, PTPN22, PTPN5, PTPRJ, QTMAN, R3HDM1, RAB11FIP5, RAB2A, RAB3A, RAB3D, RAD51B, RADIL, RALGAPA2, RAPGEFL1, RARG, RASGEF1B, RASGRP1, RASGRP3, RASGRP4, RASIP1, RASL12, RASSF10, RCN1, RCSD1, REC8, RETSAT, REXO4, RFC1, RGL2, RGS13, RGS2, RGS7BP, RHBDL1, RHOC, RHOJ, RIMKLB, RIN2, RING1, RNF169, RNF185, RNF208, RNF43, RPH3A, RPRD2, RRBP1, RUNDC3B, RUSC1, RXFP1, SALL1, SALL3, SARS2, SCG2, SCN4B, SCUBE2, SEC24D, SETD5, SGK1, SGMS2, SGTB, SH2D3C, SH2D4A, SH3RF1, SHARPIN, SHC2, SHE, SHOX2, SIDT1, SIPA1, SLC12A3, SLC13A2, SLC15A2, SLC15A3, SLC18B1, SLC22A3, SLC25A13, SLC25A18, SLC25A44, SLC29A3, SLC30A2, SLC35E4, SLC35F2, SLC39A13, SLC4A11, SLC4A4, SLC4A8, SLC52A2, SLC6A15, SLC6A6, SLC6A7, SLC7A14, SLC7A8, SLC7A9, SLCO1C1, SLCO2A1, SMAD1, SMAGP, SMARCD3, SMIM14, SNAI2, SNAP47, SNAPC3, SNRK, SNTG1, SOCS7, SORCS2, SOX17, SOX2, SPATA18, SPATA4, SPATS2L, SPDEF, SPINT1, SPNS2, SPOCD1, SPRED1, SPRED3, SPRY4, SPTBN4, ST7, STARD9, STAT4, STIM1, STK32A, STK39, STUB1, STX12, SV2A, SYCN, SYNDIG1L, SYNGR3, SYPL2, SYT12, SYT16, SYT3, SYT7, SYTL1, TACC1, TAF1C, TANGO6, TASP1, TBC1D24, TBC1D5, TBC1D8, TBX2, TCF24, TCF7, TECPR2, TEP1, TERF2IP, TESK1, TEX9, TFCP2, TGFA, TGFB3, TGFBR3L, TH, THAP8, THBS4, THSD1, TIE1, TIMMDC1, TIPARP, TJP3, TLCD3B, TMEFF2, TMEM130, TMEM215, TMEM218, TMEM243, TMEM59L, TMEM63C, TMEM64, TNFAIP3, TNFSF13B, TNS1, TOM1L1, TOMM70, TOX, TP53I11, TRIB3, TRIM3, TRIM35, TRIM67, TRPC5, TRPM1, TRPM2, TRRAP, TSSC4, TTC28, TTC38, TYRP1, UBOX5, UNC79, USHBP1, USP54, VGLL3, VIP, VOPP1, VPS9D1, VRTN, VSIG1, VWA3B, WDCP, WDHD1, WDR43, WDR54, WDR77, WFDC1, WFIKKN1, XKR6, YPEL4, ZBTB7C, ZDHHC15, ZEB1, ZNF366, ZNF469, ZNF541, ZP2, ZZEF1
Column: pgen.1009465.s005.xlsx-ZZC1_ZWC1_Combo-Common

Genes (700): ABCB5, ABCC2, ABCC4, ABCC9, ABHD1, ACACA, ACER1, ACKR3, ACLY, ACO1, ACSL6, ADAMTS17, ADPRHL1, ADSS1, ADTRP, AGAP3, AHR, AKAP10, AKAP11, AKAP9, AKR1D1, ALDH18A1, ALG5, AMTN, ANGPTL4, ANKDD1B, ANKFN1, ANKIB1, ANKRD17, ANKRD23, ANO1, ANO9, AOX1, APC, ARHGAP15, ARHGEF11, ARHGEF26, ARHGEF4, ARL5B, ARL6IP5, ARL8B, ARSJ, ARVCF, ASB2, ASCC3, ASIC1, ASPH, ATAD1, ATF6B, ATP10B, ATP13A4, ATP1B1, ATP1B4, ATP2B1, ATP6AP2, ATP6V0E1, ATP9A, ATRAID, ATXN3, ATXN7L1, ATXN7L2, B2M, BAZ2B, BICRAL, BMAL1, BPTF, BSND, BTAF1, BTBD3, BTG2, C1GALT1C1, C1QC, C1QL3, C1QTNF7, CA10, CA6, CABP7, CACNA1A, CACNA1S, CACNB1, CALU, CAMK2A, CAMSAP2, CANX, CARD11, CARMIL1, CASD1, CASP8AP2, CCDC107, CCDC116, CCDC137, CCDC14, CCDC149, CCDC15, CCDC181, CCDC186, CCDC191, CCDC40, CCDC88A, CCER2, CCNL1, CD109, CD164L2, CD59, CD63, CDC42BPA, CDH24, CDH6, CDK14, CENPU, CEP250, CEP350, CEP63, CEP78, CEP85L, CERS2, CFAP54, CH25H, CHDH, CHEK2, CHPT1, CHRM3, CHST12, CHSY3, CIB3, CIMAP2, CIRSR, CIT, CLASRP, CLDN7, CLEC19A, CLN8, CNOT1, CNTN2, COBL, COIL, COL4A2, COL6A3, COQ8B, CPT1A, CPXM1, CREB3L4, CRH, CSAD, CTPS1, CTSL, CXADR, CXCR4, CYTH1, DAAM2, DBF4B, DCBLD1, DDHD2, DENND4A, DGKH, DHCR7, DIAPH2, DIDO1, DIS3, DMPK, DMRT3, DNAH11, DNAH17, DNAJC16, DOCK2, DOCK7, DOCK9, DOK2, DOK7, DPPA2, DSTYK, DUS4L, DYTN, DZIP1, EFCAB3, EFR3B, EGR3, EIF2A, EIF2AK3, ELMO3, ELOVL7, EMC10, EML5, ENAM, ENPP1, ENPP5, ENTPD4, ENTPD7, EOGT, EPG5, EPHA3, ERBB4, ERC2, ERCC6, ERI1, ERLIN2, ERMN, ERP44, ESCO2, ETNK1, EXOC6, EYA4, F2RL2, FAABTP, FADS1, FAIM2, FAM171B, FAM177A1, FAM177B, FAM20C, FANCL, FANCM, FAR1, FASTK, FAXDC2, FBLN1, FCHO1, FER1L5, FES, FGF23, FGFBP3, FILIP1, FKBP2, FKTN, FLNB, FMN1, FOXN4, FRMD3, FRMPD4, FSD1L, FUT8, FZD1, GABRA4, GAL3ST1, GALC, GALNT10, GALNT5, GALNT6, GAPVD1, GAS2L3, GBA2, GCC2, GDE1, GDF11, GGH, GLP1R, GLP2R, GLRA2, GMFB, GNPTAB, GNPTG, GNS, GOLIM4, GPATCH4, GPATCH8, GPHRB, GPM6A, GPR149, GPR37, GPR75, GPRC5B, GRIA2, GRIN2A, GRK5, GRM6, GULP1, HACD2, HDHD3, HECW1, HELLS, HES4, HIP1R, HJURP, HOOK3, HOXC10, HPS5, HS3ST6, HSPA13, HSPA14, HSPA5, HTR2A, HTR7, HTT, ICAM5, ICE2, IER3, IFT54, IGF1, IGF1R, IGFBP7, IGSF10, IL6ST, ILDR1, ING5, INPP5F, INSIG1, INSRR, INTU, IPO11, IQGAP2, IRX5, ITGA6, ITGA7, ITGB2, ITGB3, ITM2B, ITPRID1, ITPRID2, JAK1, JKAMP, KBTBD2, KBTBD8, KCNA10, KCND1, KCNK1, KCNK5, KCNS3, KCTD11, KDM6B, KDSR, KIF13A, KIF17, KIF21A, KIF3A, KLF3, KLF9, KLHDC8A, KLHL12, KLHL18, KMT2B, KPNA3, KRABD3, KRIT1, LAMA4, LAMP1, LARP4, LDLRAD1, LEMD3, LEPROTL1, LETM1, LGALS3BP, LIF, LMNTD2, LMX1A, LRIG2, LRRIQ1, LRRK2, LTBP3, MAJIN, MAMSTR, MANBA, MAP3K2, MAP4K1, MAP7, MARCHF6, MBD5, MBOAT1, MCF2L, MCMBP, MCPH1, MCUR1, MDM4, MDN1, MED1, MED23, MEGF8, METRNL, MFSD8, MIA3, MICAL2, MIEF2, MLH1, MMP14, MMUT, MNS1, MOCS3, MON2, MOV10L1, MPP7, MRPL3, MTDH, MTHFD2L, MTMR1, MYCN, MYOM2, NAA16, NCDN, NCMAP, NDP, NECTIN3, NEDD4, NEDD4L, NEU1, NFATC2, NFATC4, NIPA2, NKTR, NOG, NOL8, NOP14, NPTN, NR4A1, NR4A2, NRP1, NT5DC3, NTF3, NTRK2, NTRK3, NTSR1, NUDT18, NUMB, NUP107, NUP210L, OGN, OSTN, OTC, OTOP1, OTX2, P2RY8, P4HA1, PAPOLA, PARD3B, PARP8, PARPBP, PARVA, PASK, PCGF3, PCLO, PCNX4, PDCD6IP, PDE11A, PDE6B, PDIA4, PDP1, PDZD2, PDZD8, PELI3, PFKP, PGGT1B, PHIP, PIGA, PIGG, PIK3R4, PLCD3, PLCE1, PLCXD1, PLCXD3, PLEKHA3, PLEKHM1, PLEKHM3, PLK3, PLXDC2, PNISR, PNN, PODXL2, POLG, POMGNT2, PPFIBP1, PPP1R12A, PPP1R9A, PPTC7, PRDM15, PREPL, PROCR, PSAP, PSEN1, PSIP1, PSME4, PTCRA, PTDSS2, PTGFR, PTH2R, PTPRG, PTPRZ1, RAB10, RAB11FIP1, RAB11FIP2, RAB25, RALGPS1, RALGPS2, RAPGEF5, RASSF3, RAX, RB1, RBBP6, RBM39, RBPJ, RCBTB2, RDH10, RECK, RELCH, RGS12, RGS22, RHBDD3, RINL, RMDN2, RMI1, RNASET2, RNF13, RNF157, RNF168, RORA, RPN1, RPRM, RRH, RSPH14, RUBCN, RUNX2, SACK1G, SACK1H, SCARB2, SCN1B, SCN4A, SCPEP1, SDF4, SEC23A, SEC63, SEL1L2, SEMA3E, SENP6, SENP7, SETDB2, SGMS1, SH2D5, SIGIRR, SIK1, SIKE1, SIX1, SLC12A7, SLC12A8, SLC16A1, SLC16A3, SLC18A2, SLC24A4, SLC25A28, SLC25A45, SLC26A11, SLC26A7, SLC29A2, SLC2A12, SLC2A13, SLC30A5, SLC35A2, SLC35A5, SLC37A1, SLC38A10, SLC39A5, SLC41A1, SLC9D1, SLCO1A2, SLCO4A1, SLCO5A1, SMAD5, SMC5, SMC6, SMG8, SMIM13, SNPH, SOCS3, SOX13, SPTLC1, SRRM1, SRSF4, SSH3, SSPN, SSR2, ST6GALNAC2, ST8SIA6, STEAP1, STK17A, STK24, STK32C, STRIP2, STUM, STXBP5, SUCLA2, SUGP1, SULF1, SUSD4, SV2C, SYNJ2, SYNPR, SYPL1, SYT15, SYTL2, SYVN1, TAC3, TACR2, TAP2, TARBP1, TAX1BP1, TBC1D15, TBC1D23, TBC1D25, TBC1D9B, TBX21, TBX4, TCERG1, TCF7L1, TCOF1, TCTN2, TESK2, TEX2, TGFB2, THSD7A, TIAL1, TIMP1, TLK1, TLL1, TM2D3, TM6SF2, TMEM102, TMEM116, TMEM131, TMEM140, TMEM168, TMEM182, TMEM220, TMEM33, TMEM40, TMEM62, TMEM67, TMF1, TMIE, TMTC3, TNFRSF11A, TNFRSF18, TNFRSF21, TNKS2, TNRC18, TNS4, TOB1, TOMM20L, TOP2A, TOP3A, TOX2, TPPP, TPRA1, TRAM1, TRAPPC10, TRIB1, TRIM24, TRIM36, TRIO, TRIP11, TROAP, TRPV3, TSC2, TSPAN1, TSPAN14, TSPAN18, TSPAN3, TTC13, TTC14, TTC39B, TTN, TUBA8, UBA5, UBA6, UBE4B, UBR2, UNC80, USO1, USP45, USP49, USP9X, UXS1, VEZT, VIPR1, VWA2, VWA3A, VWF, WDPCP, WDR24, WDR27, WDR7, WDR90, WIPF3, WSB1, XPO1, YEATS2, YIPF1, YIPF5, YTHDC2, YTHDF3, ZBBX, ZBTB21, ZCWPW2, ZDHHC14, ZDHHC21, ZDHHC6, ZEB2, ZFP36, ZIC1, ZMPSTE24, ZNF280D, ZNF341, ZNF532, ZNF598, ZSWIM4
Column: pgen.1009465.s005.xlsx-ZZC2_ZWC4_Combo-ZW_Clust4_Unique

Genes (2337): AAGAB, AAR2, ABCC8, ABCD2, ABCF3, ABCG5, ABHD12B, ABHD15, ABHD17C, ABHD3, ABHD5, ABRAXAS1, ACADL, ACAN, ACAP1, ACAP3, ACAT2, ACBD3, ACBD5, ACOD1, ACOT13, ACOT7, ACOT9, ACP4, ACR, ACRBP, ACSBG1, ACSS2, ACTN3, ACTR3, ACVR1C, ADAD1, ADAD2, ADAMTS13, ADAT1, ADAT2, ADAT3, ADCK1, ADCY1, ADGB, ADGRG6, ADGRV1, ADM2, ADPRM, AFG2B, AGAP2, AGBL2, AGBL3, AGBL5, AGFG2, AGK, AGL, AGMAT, AGPAT4, AGPS, AICDA, AIDA, AIFM3, AK3, AK6, AK7, AK9, AKAP5, AKAP6, AKAP7, AKIRIN2, AKT1S1, AKTIP, ALG13, ALG2, ALKAL1, ALPK2, AMBN, AMD1, AMER3, AMN, AMN1, AMPD3, ANAPC11, ANAPC16, ANAPC5, ANGPTL5, ANKAR, ANKFY1, ANKRA2, ANKRD1, ANKRD13B, ANKRD28, ANKRD31, ANKRD53, ANKRD54, ANKS1B, ANKS4B, ANTKMT, ANXA13, ANXA2, ANXA7, AOC1, AP1AR, AP1G2, AP1S3, AP5M1, AP5Z1, APBA2, APBA3, API5, APLF, APOOL, APTX, AQP11, AQR, AREG, ARF6, ARFGAP2, ARFRP1, ARG1, ARHGAP25, ARHGAP26, ARHGAP33, ARHGAP8, ARHGEF10L, ARHGEF15, ARHGEF18, ARHGEF37, ARID2, ARK2C, ARL14EP, ARL6, ARMC1, ARMC3, ARMC6, ARMC9, ARPC1B, ARPP19, ARRB2, ASAP2, ASB10, ASB15, ASB16, ASB7, ASMTL, ASPHD1, ASPSCR1, ASZ1, ATE1, ATF7, ATF7IP, ATF7IP2, ATG10, ATG2B, ATG4B, ATOH8, ATP13A2, ATP23, ATP2A1, ATP2C2, ATP4A, ATP6V1B2, ATP6V1C2, ATP8A1, ATP8B1, ATP8B3, ATRIP, ATXN10, AVEN, AXDND1, AZIN2, B3GAT2, B4GALNT2, BAAT, BABAM2, BAG3, BAIAP2L2, BANF2, BANK1, BATF3, BAZ2A, BBOX1, BBS1, BBS12, BBS4, BCAS1, BCDIN3D, BCKDHA, BCKDK, BCL10, BECN1, BEND3, BEND4, BEST1, BEST2, BEST3, BEST4, BET1L, BFSP2, BHLHE22, BICDL2, BIRC2, BIRC7, BLNK, BLTP3A, BLZF1, BMX, BNIP1, BOD1, BOLL, BORCS5, BORCS6, BPGM, BPIFC, BRAP, BRSK1, BTBD1, BTBD17, BTBD18, BTBD2, BTC, BTF3L4, BUB3, CABLES1, CABP2, CABYR, CACNB4, CACNG8, CACUL1, CALB2, CALM2, CALML6, CALN1, CAMK1, CAMK1G, CAMK2B, CAMKMT, CAMSAP1, CAPN3, CAPN8, CAPNS1, CAPS2, CAPSL, CAPZA2, CAPZB, CARD9, CARM1, CARNMT1, CASC3, CAST, CATIP, CATSPER3, CATSPER4, CATSPERE, CATSPERT, CAV1, CAVIN1, CBLL1, CBR4, CBX6, CC2D1B, CCDC102B, CCDC110, CCDC122, CCDC13, CCDC138, CCDC141, CCDC152, CCDC158, CCDC159, CCDC172, CCDC174, CCDC178, CCDC185, CCDC22, CCDC25, CCDC27, CCDC28A, CCDC38, CCDC39, CCDC51, CCDC6, CCDC60, CCDC62, CCDC63, CCDC68, CCDC81, CCDC82, CCDC83, CCDC87, CCDC91, CCDC93, CCHCR1, CCNA1, CCNB1IP1, CCNG1, CCNI, CCNI2, CCNK, CCNO, CCNP, CCNT2, CCR10, CCSER1, CCT2, CCT4, CCT5, CD28, CD5, CD79A, CD79B, CDAN1, CDC14A, CDC23, CDC37L1, CDC40, CDC6, CDC7, CDCA7, CDCA7L, CDH23, CDHR3, CDK12, CDK15, CDK20, CDK3, CDK8, CDKL3, CDR2, CDS1, CEBPB, CELF4, CENPV, CEP112, CEP126, CEP131, CEP19, CEP41, CEP43, CEP57, CEP68, CEP85, CETN2, CETP, CFAP100, CFAP126, CFAP184, CFAP20, CFAP206, CFAP221, CFAP263, CFAP44, CFAP46, CFAP52, CFAP53, CFAP57, CFAP58, CFAP61, CFAP65, CFAP69, CFAP73, CFAP74, CFAP77, CFAP91, CFB, CFL2, CFLAR, CGA, CHCHD5, CHD1L, CHEK1, CHERP, CHIC2, CHMP2A, CHMP4B, CHMP4C, CHRAC1, CHRD, CHRDL1, CHRDL2, CHRM5, CHRNA10, CHTF18, CHUK, CIART, CIBAR2, CIITA, CIMIP4, CKAP5, CKLF, CLCF1, CLCN1, CLCN7, CLDN16, CLEC3B, CLHC1, CLIC1, CLMN, CLRN2, CLRN3, CLVS1, CLXN, CLYBL, CMPK1, CNBD1, CNBD2, CNBP, CNGA3, CNGB1, CNN1, CNN3, CNOT10, CNOT11, CNOT2, CNOT3, CNOT4, CNOT7, CNOT8, CNOT9, CNPPD1, CNR1, CNTD1, CNTF, CNTN6, CNTNAP1, CNTROB, COCH, COG2, COG3, COG5, COG6, COL11A2, COL16A1, COL21A1, COL28A1, COMMD1, COMMD4, COP1, COPA, COPB2, COPRS, COPS4, COPZ2, COQ8A, CORIN, CORO1C, CPEB1, CPLX2, CPSF4, CPTP, CRACDL, CRACR2B, CRADD, CRBN, CREBRF, CRIPT, CROCC2, CRY1, CRYBA1, CRYBA2, CRYZ, CRYZL1, CSE1L, CSKMT, CSMD1, CSNK1A1, CSTF1, CTC1, CTCFL, CTDSP1, CTDSP2, CTF1, CTIF, CTLA4, CTNNBIP1, CTPS2, CTXN3, CUBN, CUL1, CUL4B, CWF19L1, CYRIA, DAO, DAPP1, DAW1, DAZAP2, DAZL, DBP, DCAF13, DCAF15, DCAF8, DCAKD, DCDC1, DCST1, DCST2, DCTPP1, DCUN1D4, DCUN1D5, DDAH1, DDB2, DDIT3, DDN, DDX10, DDX11, DDX18, DDX21, DDX23, DDX25, DDX27, DDX31, DDX4, DDX42, DDX43, DDX47, DDX52, DDX54, DDX6, DENND1A, DENND1C, DENND3, DENND4C, DENR, DEPDC7, DEUP1, DGKQ, DHH, DHODH, DHPS, DHX34, DIRAS3, DIS3L2, DKC1, DKKL1, DLG2, DLX2, DMC1, DMRTB1, DMRTC2, DNAAF10, DNAAF11, DNAAF19, DNAAF2, DNAAF4, DNAAF5, DNAH1, DNAH10, DNAH12, DNAH14, DNAH2, DNAH3, DNAH8, DNAI2, DNAI3, DNAI4, DNAI7, DNAJA4, DNAJB1, DNAJB13, DNAJC21, DNAL4, DNM1, DNMT1, DOCK10, DOCK3, DOCK6, DOK1, DOP1A, DOT1L, DPCD, DPM1, DPP8, DPT, DQX1, DRC1, DRC10, DRC11, DRC3, DRC4, DRC5, DRC8, DRC9, DRG2, DSCAML1, DSN1, DTHD1, DTL, DTWD2, DTX2, DUSP12, DUSP14, DUSP18, DUSP19, DUSP26, DUSP8, DVL2, DXO, DYDC1, DYNC2LI1, DYNLT1, DYNLT2, DYNLT5, E2F8, EAF2, EAPP, ECHDC2, ECHDC3, ECPAS, ECSCR, EDC4, EDF1, EEF1AKMT3, EEF2, EEIG2, EFCAB5, EFCAB7, EFCAB8, EFHB, EFHC1, EGFLAM, EGLN1, EGR4, EIF1AD, EIF2AK1, EIF2AK4, EIF2B5, EIF3D, EIF4A2, EIF4A3, EIF4E, EIF5A2, ELAC1, ELAVL2, ELAVL4, ELMOD3, ELOVL4, ELP2, ELP3, EMC2, EMC9, EML1, EML3, ENKD1, ENO1, ENO3, ENOPH1, ENOSF1, ENOX1, ENOX2, ENTPD8, ENTR1, ENTREP2, EOMES, EPB41L2, EPB41L4A, EPC2, EPHA6, EPN3, EPS15, EPS8, EPS8L1, EPS8L3, ERCC1, ERCC6L, ERCC6L2, ERF, ERICH5, ERICH6B, ERMARD, ESPNL, ESRP1, ESYT2, ETFBKMT, EXD1, EXOC3L1, EXOC5, EXOSC10, EXOSC9, EXPH5, EYA3, F3, FAIM, FAM114A1, FAM120B, FAM149A, FAM161A, FAM163A, FAM181A, FAM181B, FAM186A, FAM187B, FAM217A, FAM221A, FAM227A, FAM227B, FAM43B, FAM47E, FAM78A, FAM78B, FAM81A, FAM89A, FAN1, FANK1, FASTKD1, FBXL16, FBXL2, FBXL22, FBXL4, FBXO15, FBXO24, FBXO4, FBXO43, FBXO47, FCHSD2, FDX2, FDXACB1, FEM1B, FEM1C, FEN1, FER1L6, FEZ2, FGD4, FGF1, FGF12, FGFR1OP2, FGL1, FHAD1, FHIP1A, FHIP2B, FHOD1, FIGLA, FILIP1L, FIS1, FIZ1, FKBP6, FKBPL, FLACC1, FLT3, FMR1, FNDC11, FNDC7, FNDC8, FNIP1, FOSB, FOXI2, FOXI3, FOXJ1, FOXO6, FOXR1, FRMD8, FRMPD3, FRS2, FSCN2, FSIP1, FSTL3, FTSJ3, FUBP3, FUT9, FXR2, FYRD1, FYTTD1, G0S2, GABARAP, GABRA2, GABRA5, GABRB2, GAD1, GAL, GALNT17, GALT, GAPDHS, GAR1, GARIN5A, GATA2, GATA3, GATAD1, GCGR, GCK, GCN1, GDA, GDAP1L1, GDF15, GDF9, GDI2, GDPD4, GEMIN4, GET1, GET3, GFUS, GGA3, GGPS1, GHRHR, GID8, GINS2, GINS3, GIPC2, GIPR, GJB5, GJC1, GK, GKAP1, GLCCI1, GLIS1, GLIS3, GLMN, GLOD4, GLRA3, GLRX3, GLS2, GLT1D1, GMCL1, GMDS, GMEB1, GMNC, GMPR, GNA12, GNAZ, GNB1, GNB3, GNG3, GNL2, GOLGA2, GOLGA5, GOLGA7, GOSR2, GPATCH11, GPD2, GPHN, GPI, GPKOW, GPR156, GPR179, GPR65, GPRIN3, GRAMD2B, GRAP2, GRIP1, GRSF1, GRTP1, GRWD1, GSG1, GSTCD, GTF2A1L, GTF2B, GTF2E2, GTF3A, GTF3C5, GTPBP10, GTSF1, GUCY2C, GUCY2D, HACE1, HARBI1, HAS1, HBP1, HCFC1R1, HCN1, HDAC8, HDAC9, HDC, HEATR5A, HEATR5B, HEATR9, HECA, HECTD2, HEMK1, HEMK2, HEPACAM, HERC4, HES6, HESX1, HFM1, HGS, HHAT, HHIP, HIBCH, HIF1A, HINT3, HLTF, HMCES, HMG20B, HMGA1, HMGCS1, HMGN2, HNF1B, HNF4G, HNRNPAB, HOMER1, HOOK2, HORMAD1, HORMAD2, HOXA11, HOXB5, HOXD8, HPCAL4, HPN, HPSE2, HRAS, HRH1, HS6ST3, HSBP1L1, HSF1, HSF2, HSF2BP, HSF5, HSP90AA1, HSPA2, HSPA4L, HSPB7, HTATIP2, HUS1, HYDIN, IAH1, IARS1, ICA1L, ID3, IDH3B, IDH3G, IER5, IFFO1, IFI35, IFNLR1, IFT122, IFT27, IFT38, IFT52, IFT57, IFT88, IGSF22, IHO1, IKZF5, IL12RB2, IL17B, IL17RC, ILKAP, IMMT, IMP4, IMPA2, INCA1, INHBE, INIP, INPP5A, INPP5D, INTS11, INTS9, IP6K1, IP6K3, IPO8, IQCB1, IQCE, IQCH, IQCK, IRF4, IRF6, ISCA2, ISCU, ISOC1, ITFG2, ITGAL, ITGB1BP2, ITIH4, ITIH6, ITK, ITPKB, IYD, IZUMO1, IZUMO2, IZUMO3, IZUMO4, JADE2, JAK3, JARID2, JMJD4, JPH4, JPT2, JSRP1, JUND, JUP, KANSL1, KANSL1L, KASH5, KAT5, KAT8, KATNAL1, KATNIP, KBTBD13, KBTBD4, KCMF1, KCNC2, KCNG1, KCNH5, KCNJ10, KCNJ15, KCNJ3, KCNMB2, KCNMB4, KCNQ5, KCNU1, KCNV1, KCTD10, KCTD13, KCTD14, KCTD18, KCTD2, KCTD6, KDM2A, KDM4C, KDM7A, KGD4, KHDRBS1, KHDRBS3, KHSRP, KIAA0753, KIF25, KIF9, KIFAP3, KIFBP, KIFC2, KIZ, KL, KLC1, KLC4, KLF10, KLF4, KLF7, KLHDC2, KLHDC4, KLHDC9, KLHL30, KLHL31, KLHL42, KLHL7, KPNA4, KPNA6, KPNA7, KPNB1, KRR1, KSR2, KXD1, KYAT1, L1CAM, L2HGDH, LACC1, LACTBL1, LAG3, LAMB3, LAMC3, LAMTOR1, LANCL2, LANCL3, LARP1B, LARS1, LCMT1, LDAH, LDB1, LDB2, LDHB, LDLRAD2, LDLRAP1, LEKR1, LEMD1, LENG1, LENG9, LETMD1, LGALS3, LGALS4, LHX1, LHX2, LHX8, LIG1, LIMA1, LIMD1, LIMD2, LIN7B, LIN7C, LIN9, LLGL2, LMBR1, LMNTD1, LMO3, LMOD3, LNX1, LONRF1, LOX, LOXHD1, LPIN3, LPP, LRG1, LRIF1, LRP2, LRRC10B, LRRC23, LRRC27, LRRC34, LRRC41, LRRC46, LRRC63, LRRC69, LRRC70, LRRC74A, LRRC8C, LRRFIP2, LRRIQ3, LRRN4CL, LSM12, LSM14B, LTB4R, LUM, LXN, LYPD6B, LYPLAL1, LYRM2, LYSMD3, LZTFL1, LZTS3, M1AP, MAB21L3, MACROD1, MAD1L1, MAD2L1BP, MAEL, MAG, MAK, MALSU1, MALT1, MANSC4, MAP2K5, MAP3K3, MAP3K7CL, MAPK15, MAPK8IP1, MAPKAPK3, MAPRE1, MAPRE2, MARF1, MAST4, MAT2B, MATCAP2, MATN2, MB21D2, MBD1, MBD3, MBD4, MBIP, MBTD1, MCM8, MCM9, MCMDC2, MDH1, MDH1B, ME1, MED10, MED15, MED17, MED25, MED26, MED6, MED7, MED8, MEI1, MEI4, MEIG1, MEIKIN, MEIOB, MEIOC, MEIOSIN, MEPCE, METAP1, METAP1D, METTL13, METTL18, METTL26, METTL8, MFAP5, MFF, MFSD6L, MGAT4D, MGP, MIB2, MID1IP1, MIEN1, MIIP, MINDY4, MIOS, MIS18A, MKRN1, MLC1, MLF1, MLF2, MLLT6, MLN, MLPH, MLST8, MLXIPL, MMD2, MMP23B, MNAT1, MND1, MNT, MOGAT3, MOK, MORC2, MORF4L1, MORN5, MPP3, MPP4, MPPED2, MPZ, MRE11, MRNIP, MROH5, MRPL40, MRPL44, MRPS34, MRRF, MRTFA, MSANTD4, MSH4, MSH5, MSL2, MSRB3, MSX1, MTA3, MTCL1, MTERF4, MTFR1L, MTHFR, MTIF2, MTM1, MTMR10, MTMR14, MTMR7, MTPAP, MTRF1, MTSS1, MTUS2, MTX3, MUC19, MUC5B, MYB, MYBPC2, MYCBPAP, MYLK, MYLK2, MYO15A, MYO15B, MYO1F, MYO1H, MYO3A, MYO5B, MYOD1, MYOM3, MYOZ1, MYOZ3, MYRFL, MYT1L, N4BP1, NAA30, NAF1, NAIF1, NAP1L4, NAPG, NAPRT, NBEAL2, NCBP3, NCKAP1, NCS1, NDEL1, NDOR1, NDUFAF6, NDUFV3, NECAP1, NEK10, NEK11, NEK3, NEK4, NEK5, NELFA, NELFB, NELFCD, NEMF, NEURL4, NEUROG1, NFATC2IP, NFKB1, NFKBIL1, NGDN, NGF, NHP2, NIBAN1, NIFK, NINJ2, NIPAL1, NISCH, NKIRAS1, NKIRAS2, NKRF, NKX2-2, NKX3-2, NKX6-3, NLRC3, NMD3, NME1, NME5, NME7, NME9, NMI, NMRAL1, NMT2, NMU, NOBOX, NOC3L, NODAL, NOL6, NOL9, NONO, NOP2, NOP53, NOS2, NOS3, NOSTRIN, NOXO1, NPEPPS, NPFF, NPM1, NPM3, NPRL2, NPS, NR1D1, NR1D2, NR1H3, NR2C1, NR2E3, NR3C2, NR4A3, NRAP, NRAS, NRG4, NSF, NSL1, NSMCE2, NSMCE4A, NSUN4, NSUN7, NT5M, NTAQ1, NTHL1, NTN5, NTPCR, NTRK1, NUB1, NUDCD1, NUDCD2, NUDT14, NUFIP1, NUMA1, NUP214, NUP43, NUP54, NUP58, NUP62CL, NUP88, NUP93, NUTM1, NVL, NXNL2, OARD1, OCA2, OCIAD2, ODAD2, ODF2, ODF2L, OLIG1, OPN3, ORC3, OSBPL1A, OSBPL6, OSBPL7, OSBPL9, OSGEPL1, OSGIN1, OTOA, OTOF, OTOP2, OTUD1, OTUD3, OTUD7A, OVCH1, OVCH2, P2RX6, PABPC1L, PACRG, PACRGL, PAFAH1B1, PAFAH2, PAIP2, PAK1IP1, PALMD, PANK4, PAPOLG, PARP4, PARP6, PARP9, PARVB, PATZ1, PAWR, PAXIP1, PCCB, PCED1A, PCGF5, PCIF1, PCMTD1, PCOLCE2, PCP4, PCSK4, PCTP, PCYT2, PDAP1, PDCD10, PDCD2, PDCD5, PDE10A, PDE12, PDE4C, PDE7A, PDGFC, PDIA2, PDK3, PDK4, PDLIM3, PDS5A, PDSS2, PDXDC1, PDXP, PEAR1, PEBP1, PEBP4, PEF1, PELO, PER1, PER2, PER3, PEX5L, PEX7, PFKFB3, PGAM1, PGAM2, PGAM5, PGF, PGK1, PGM2L1, PGM3, PGP, PGPEP1L, PHC3, PHF20, PHF23, PHKA1, PHLPP1, PHYHIPL, PHYKPL, PI16, PI4K2B, PIAS1, PIAS2, PIBF1, PIGO, PIGY, PIH1D1, PIK3C3, PIK3CA, PIK3CB, PIK3CG, PIK3R3, PIP4K2B, PIP5K1B, PIWIL1, PIWIL4, PJA2, PJVK, PKD1L3, PKD2L1, PKN3, PKNOX1, PLCD4, PLCXD2, PLEKHA5, PLEKHD1, PLEKHG4, PLLP, PLN, PLPPR2, PM20D1, PMCH, PMF1, PMPCB, PMVK, PNLDC1, PNOC, POLA2, POLI, POLR1C, POLR1D, POLR1E, POLR2B, POLR2D, POLR2G, POLR3G, POMP, POPDC3, POU2F1, POU2F2, POU3F3, POU4F2, POU6F1, PPARG, PPCDC, PPEF1, PPID, PPIL2, PPIL3, PPIL4, PPIP5K1, PPM1M, PPME1, PPP1CC, PPP1R11, PPP1R14C, PPP1R16A, PPP1R17, PPP1R1A, PPP1R1C, PPP1R2, PPP1R26, PPP1R36, PPP1R3C, PPP1R3E, PPP1R42, PPP2CA, PPP2R5E, PPP3R1, PPP4R2, PPP4R4, PPP6R2, PRDM14, PRDM4, PRDM5, PREP, PRG4, PRIM1, PRKACA, PRKAG2, PRKN, PRMT5, PRMT9, PROX1, PRPF31, PRPF38A, PRPH, PRR13, PRR14L, PRR15, PRR29, PRR36, PRR5L, PRRG2, PRRG3, PRSS12, PRUNE2, PSMC3IP, PSMD11, PSMD3, PSME3, PSMG1, PSMG4, PSPC1, PSTK, PTAR1, PTBP2, PTF1A, PTGES3, PTGIR, PTHLH, PTK6, PTPDC1, PTPN12, PTPN2, PTPRH, PTPRQ, PTPRR, PUDP, PUM3, PUS7, PUS7L, PWP2, PWWP2A, PXK, PXMP2, PYGM, QPRT, QRICH2, RAB13, RAB14, RAB15, RAB26, RAB27A, RAB27B, RAB2B, RAB35, RAB37, RAB39A, RAB40B, RABEP2, RABGAP1, RAD23A, RAD23B, RAD51AP2, RAD51D, RAD52, RAD9A, RAD9B, RAF1, RALA, RANBP1, RANBP17, RANGRF, RAP1A, RAP2B, RAPGEF4, RARA, RASD2, RASEF, RASGEF1C, RASGRF1, RASGRF2, RASGRP2, RAVER2, RB1CC1, RBBP4, RBCK1, RBKS, RBL2, RBM11, RBM43, RBM44, RBM46, RBM7, RBPJL, RBSN, RCC1, RCC1L, RCCD1, RCE1, RCL1, RCOR3, RCVRN, REC114, REL, REM2, REV1, RFC3, RFC5, RFK, RFNG, RFX2, RFX3, RFX6, RGS1, RGS14, RGS19, RHEB, RHOBTB3, RHOT1, RHPN2, RIBC1, RIBC2, RIC8A, RIC8B, RIDA, RILP, RIMBP2, RIN1, RITA1, RLF, RNASE12, RNASEH1, RNASEH2A, RNASEH2B, RNF11, RNF114, RNF126, RNF138, RNF152, RNF17, RNF180, RNF182, RNF207, RNF212, RNF212B, RNF220, RNF25, RNF32, RNF41, RNF44, RNF7, RNF8, RNLS, RNMT, RNPEPL1, ROPN1, ROPN1L, RP1L1, RP9, RPAIN, RPAP2, RPGRIP1, RPL12, RPL3, RPP14, RPP25L, RPP30, RPP38, RPP40, RPS6KA2, RPS6KA4, RPS6KA5, RPSA, RRAGC, RRAGD, RRAS, RRAS2, RRP15, RRP36, RRP9, RS1, RSAD1, RSL24D1, RSPH1, RSPH9, RSU1, RTCB, RTF2, RUSC2, RUVBL1, RUVBL2, RWDD2A, RYR2, S100PBP, SAAL1, SACK1E, SACK1F, SAMD13, SAMM50, SAP18, SAPCD1, SARNP, SAXO2, SAXO4, SAXO6, SBSPON, SCAF8, SCAI, SCFD1, SCGN, SCLT1, SCLY, SCMH1, SCNN1A, SCOC, SCTR, SCYL1, SDCBP2, SDE2, SDHAF2, SEC22A, SECISBP2L, SEH1L, SEMA4F, SENP2, SENP3, SENP8, SERBP1, SERINC4, SERPINB1, SET, SETD3, SEZ6, SF1, SF3A1, SF3B2, SF3B6, SGCD, SGIP1, SGK2, SGO2, SGSM2, SH3BP2, SH3BP5, SH3KBP1, SH3TC1, SH3YL1, SHC4, SHCBP1L, SHMT2, SHQ1, SIAH1, SIAH2, SIMC1, SIPA1L3, SIRT1, SIRT2, SIRT4, SKAP1, SKIC2, SKIL, SKP1, SLA2, SLC11A1, SLC13A3, SLC13A5, SLC15A1, SLC16A8, SLC17A9, SLC19A3, SLC24A3, SLC25A31, SLC25A35, SLC25A4, SLC25A40, SLC25A48, SLC26A3, SLC26A8, SLC30A3, SLC34A1, SLC35G1, SLC38A11, SLC39A2, SLC45A1, SLC49A4, SLC4A10, SLC4A5, SLC5A10, SLC5A11, SLC5A2, SLC5A5, SLC5A7, SLC6A20, SLC6A5, SLC7A6OS, SLC7A7, SMAD9, SMARCA5, SMARCD2, SMC1B, SMG7, SMG9, SMIM12, SMTNL2, SMU1, SMYD3, SNAPC1, SNAPC4, SNIP1, SNRNP200, SNRPA, SNRPB2, SNTG2, SNX1, SNX11, SNX16, SNX27, SNX30, SNX31, SORBS1, SOX30, SP2, SP4, SP6, SP9, SPA17, SPACA9, SPAG6, SPAG8, SPATA16, SPATA2, SPATA22, SPATA2L, SPATA31F1, SPDYA, SPECC1L, SPEF1, SPI1, SPICE1, SPMAP2L, SPMIP10, SPMIP8, SPNS3, SPO11, SPOP, SPP1, SPRYD7, SPTBN5, SPTSSB, SPX, SRFBP1, SRGAP3, SRM, SRP54, SRP68, SRP9, SRPK2, SRPK3, SRRM3, SRRM4, SSRP1, SSTR5, ST6GALNAC1, STAC3, STAG3, STAM, STAMBPL1, STBD1, STING1, STIP1, STK33, STKLD1, STMN3, STMN4, STPG2, STPG3, STRA6, STRA8, STRAP, STX11, STX1A, STX4, STX5, STYX, STYXL1, SUGCT, SULT2A1, SULT2B1, SUSD5, SVIP, SWAP70, SYCE2, SYCE3, SYCP1, SYCP2L, SYCP3, SYK, SYMPK, SYN1, SYNC, SYNGR4, SYT1, SYT14, SYT17, SYTL4, TAB2, TADA1, TADA2A, TAF4, TAGAP, TALDO1, TAMM41, TAOK3, TASOR2, TATDN2, TBC1D22A, TBC1D22B, TBC1D30, TBC1D32, TBC1D8B, TBC1D9, TBCB, TBCC, TBCE, TBCEL, TBPL2, TBX18, TBX6, TCAIM, TCEA1, TCEANC2, TCF21, TCFL5, TCP1, TCP11, TCP11L1, TDP1, TDP2, TDRD1, TDRD10, TDRD6, TDRD9, TDRKH, TECTA, TECTB, TEKT1, TEKT5, TEN1, TENT2, TENT4A, TERB1, TERB2, TERF2, TERT, TESMIN, TEX10, TEX11, TEX15, TEX28, TFAP4, TFB1M, TFDP2, TFG, TFIP11, TGM1, THADA, THAP12, THAP5, THAP7, THG1L, THOC3, THOC6, THOC7, THTPA, TIMELESS, TINF2, TKFC, TMA16, TMC1, TMC3, TMC4, TMC5, TMEM138, TMEM163, TMEM171, TMEM178A, TMEM178B, TMEM184A, TMEM217, TMEM232, TMEM25, TMEM255A, TMEM42, TMEM65, TMEM72, TMPO, TMPRSS13, TMPRSS2, TMPRSS4, TMPRSS7, TNF, TNFAIP8, TNFRSF6B, TNIP3, TNK1, TNNI2, TNPO3, TOP3B, TOPAZ1, TP53INP2, TP53TG5, TP63, TPD52, TPD52L1, TPI1, TPP2, TPPP3, TPRG1, TPRG1L, TPRKB, TPST1, TRABD, TRAIP, TRAPPC3, TRAPPC3L, TRIM13, TRIM16, TRIM42, TRIM50, TRIM66, TRIM69, TRIM72, TRIM8, TRIP10, TRIP13, TRIP4, TRMT44, TRMT5, TRMT61A, TRNT1, TRPA1, TRPM3, TRPM6, TRPM8, TRPS1, TSACC, TSC22D2, TSEN34, TSGA10, TSGA10IP, TSGA13, TSKS, TSLIG1, TSLIG3A, TSN, TSNAX, TSPAN15, TSPAN16, TSPEAR, TSR3, TSSK4, TSTD1, TTC12, TTC16, TTC21A, TTC21B, TTC31, TTC4, TTC6, TTC7A, TTC7B, TTF1, TTI2, TTLL1, TTLL10, TTLL12, TTLL2, TTLL5, TTLL6, TTLL9, TUBB4B, TUBD1, TUBGCP3, TUBGCP4, TUBGCP5, TUFT1, TULP3, TUSC1, TUSC2, TVP23A, TWNK, TXN2, TYMP, TYMS, UBA7, UBAC2, UBALD2, UBAP1, UBC, UBE2E1, UBE2F, UBE2J1, UBE2K, UBE2N, UBE2Q1, UBE2U, UBE2W, UBE3D, UBFD1, UBQLN1, UBQLN4, UBR7, UBTF, UBXN11, UBXN4, UBXN7, UCHL1, UCHL5, UCK2, UCMA, UFM1, UMAD1, UMODL1, UMPS, UNC13B, UNC13D, UNC45A, UNC45B, UNG, UPK1A, UPP2, UPRT, URB2, URI1, USB1, USF1, USH2A, USP13, USP14, USP19, USP20, USP36, USP48, USP53, USP7, USP8, UTP23, UVRAG, UXT, VAMP3, VAPA, VAPB, VARS1, VARS2, VAT1, VAT1L, VAV1, VAV3, VAX1, VBP1, VDAC3, VEGFB, VEPH1, VIPR2, VMA22, VPS26B, VPS26C, VPS29, VPS35, VPS37A, VPS37C, VPS51, VRK1, VRK3, VSIG10L, VSIR, VSNL1, VSTM2B, VSTM5, VSX2, VTA1, VTI1A, WARS2, WASF1, WASHC4, WBP11, WBP2NL, WDFY4, WDR11, WDR12, WDR19, WDR3, WDR31, WDR35, WDR36, WDR4, WDR41, WDR44, WDR45, WDR45B, WDR48, WDR5, WDR64, WDR70, WDR74, WDR75, WDR76, WDR93, WDR97, WDTC1, WEE2, WNK1, WNT3, WRAP53, WRAP73, WRN, WRNIP1, WWP1, XAB2, XIRP2, XKR4, XPNPEP1, XRCC2, XRCC4, XRCC6, XRN2, XYLB, YAE1, YARS1, YBX2, YTHDF2, YWHAE, ZACN, ZAR1, ZAR1L, ZBTB10, ZBTB20, ZBTB24, ZBTB38, ZBTB44, ZBTB9, ZC3H12B, ZC3H3, ZC3H7A, ZC3HC1, ZC4H2, ZCCHC2, ZCWPW1, ZDBF2, ZDHHC19, ZFAND1, ZFAT, ZFP64, ZFR2, ZFYVE21, ZFYVE9, ZGLP1, ZIC2, ZIC3, ZMIZ2, ZMYND10, ZMYND12, ZNF236, ZNF277, ZNF319, ZNF365, ZNF367, ZNF451, ZNF574, ZNF622, ZNF639, ZNF644, ZNF704, ZNF706, ZNF768, ZNF831, ZNHIT2, ZNHIT3, ZNHIT6, ZP1, ZPBP, ZPBP2, ZSWIM2, ZSWIM8, ZW10, ZWILCH, ZXDC, ZYG11B
Column: pgen.1009465.s005.xlsx-ZZC2_ZWC4_Combo-ZZf_Clust2_All

Paper: PMC8049264 (part 3 of 4)
